Paper: PMC8901640
Source: Rummagene, which extracts columns of genes from supplementary tables. Genes are given as human symbols even where the study used another organism, and not in the table's order.

Column: 41420_2022_Article_889.nxml--Gene
Caption: Total RNA was extracted from mouse tissues using Total RNA Extraction Kit (Cat. No. R**1**)  Sequences for primers used for RT-qPCR assayMEG3EZH2SIRT6CD36FASACC1SCD1SREBP-1cPPARαCPT1ATNF-αIL-6IL-1βCCL-2GAPDH
Genes (8): CPT1A, FAS, IL6, SCD, EZH2, GAPDH, SIRT6, CD36
